Paper: PMC9332242
Gene lists read by software from the paper's tables and supplementary files (Rummagene). Names were converted to human gene symbols, whatever the organism studied; row order is not kept.

Column: cells-11-02266.nxml--Related_miRNA
Caption: Biosystems, Carlsbad, CA, USA. The primer sets used in this study are listed in **Table 2**  Oligonucleotide primer sequences for quantitative reverse transcriptase polymerase chain reactionPPP2R5CAKT3RAB10SIRT1PRKAA1PPP2R5DGAPDH
Genes (23): AKT3, CAB39, CCND1, CPT1B, CREB5, FOXO1, FOXO3, G6PC1, IGF1, IGF1R, INSR, PFKFB4, PIK3CA, PIK3R1, PPARGC1A, PPP2R1A, PPP2R1B, PPP2R5C, PRKAA1, PRKAG2, RAB10, SIRT1, STRADA
